Paper: PMC6357449
Gene lists read by software from the paper's tables and supplementary files (Rummagene). Names were converted to human gene symbols, whatever the organism studied; row order is not kept.

Column: 12920_2018_467_MOESM14_ESM.xlsx-Bud_repressed_in_cells_tissue-Gene
Caption: 23 (≤0.5 fold, P ≤ 0.05) genes relative to placebo (Additional files 13 and **14**)  Budesonide-repressed genes in airway epithelial cell variants and tissue. The 442 genes that were significantly repressed ≤0.5 fold (P ≤ 0.05) by budesonide in A549 (A), BEAS-2B (B), HBE (H), or airway tissue biopsies (T) are listed. The last two columns (K and L), indicate the gene groups for each gene based on the induction thresholds, ≤0.5 fold (P ≤ 0.05) or ≤ 0.8. Genes are sorted alphabetically according to their official gene symbol. (XLSX 57 kb)
Genes (431): TRIB3, UBASH3B, SOX9, TENM2, GREM1, RGS7, ZBTB18, TMEM154, EGR2, SELE, GPATCH2, SLC4A7, VEGFA, IER3, TRPC4, LRRC17, DTL, G0S2, OSGIN2, TNFSF9, MMP10, KBTBD8, MMP3, GPRC5A, MAP2K3, MYBL1, ZMIZ1, BAZ1A, BMP4, PLK2, TNFAIP3, AGTR1, SOX7, SERTAD4, ARSJ, JAG1, GALNT3, CSRNP1, SOCS3, LYN, BMP2, CTSC, LONRF2, MMP13, LAYN, IFNE, ADAMTS6, UAP1, GLS, ALS2, RBM24, PDE10A, CCL11, MAP7, IER5L, GDF15, GATA2, NEDD4L, PLAUR, GPR39, ZNF462, HRH1, IRAK2, C11orf96, SAMD4A, IFIT2, EXT1, GPATCH2L, TRIM2, SLC8A1, EPHA5, SPEN, ETS1, ATP8B1, TLE4, SLC25A37, SOX2, SMOX, CXCL2, PLAU, NAV3, ARL4C, VSNL1, MAP3K20, S1PR3, SPIN4, ZNF697, DOCK10, FILIP1, LPCAT2, C1QTNF2, ENTPD7, PELI2, SEMA3A, VGLL2, FGF5, LRRC8C, EMP1, VAV3, SEMA3E, DSC2, PHLDA1, MOSPD1, TMEM200A, ARL15, CDH6, SIPA1L2, UBA6, FOXC1, IL33, NHS, TM4SF1, VEGFC, IL6, FGF1, CNTNAP2, KCNH7, LBH, ZCCHC24, EPHA4, PRAG1, RND3, KCTD8, COXFA4L3, TMEM170A, TMC7, MAPRE2, DNMBP, SIM2, GBP3, SETBP1, KIAA1217, DENND5B, ST8SIA4, ONECUT2, ADAMTS5, NRP1, RFESD, GEM, HS3ST1, HBEGF, RGS3, TRIML2, EIF5A2, ENC1, CREB5, FGD6, S1PR1, ADGRL2, SEMA3D, CRHBP, AMIGO2, ADAMTS1, EPHA2, TLNRD1, SAMD12, TMEM40, NGF, AREG, PIP4P2, SYTL2, SMTN, ARRDC4, PLEKHG3, CXCL10, DDIT4L, RTL3, AHR, L3HYPDH, PGF, VCAM1, MAB21L3, CCDC85C, PSME4, HSPH1, CYB5B, CX3CR1, ADAMTSL1, TNFRSF10A, CPEB2, ESF1, FRMD5, BAAT, GRHL1, CCDC85B, EVA1A, SPRY4, NCEH1, ADAMTS3, KCNJ15, TNFRSF12A, RASGRP3, IL24, POLR3G, ZBED11, GCNT2, CHST11, JUN, SEMA7A, IER2, SHB, ASPH, RGS4, MICAL2, STAMBPL1, SEMA4B, FLRT3, DLX2, HIVEP1, NEIL3, TFPI2, IL11, SPAG1, CXCL8, SOCS2, FMN2, ITCH, PDE4B, ST3GAL5, SPRED1, MPP7, HAS3, HSPA4L, NAV1, APLNR, KIT, SHISA2, PTPRR, CDK6, CLCN4, EFNA1, NOG, PLCXD2, MBP, SLC2A12, IL1RN, IRF1, ADORA2B, MEST, CXCL5, ADAM12, DIPK2A, KCNE4, DUSP6, HTR2B, TSPAN12, IL1B, MALT1, RAP2B, NFAT5, LPAR4, SATB1, FST, SYNJ2, PTPRE, FAM169A, IL1A, PGM5, INHBA, DCDC2, EGR1, CDCP1, GPRIN3, GASK1B, TFAP2A, SMURF2, KRTAP2-3, FBXO45, IGFBP5, TNFRSF11B, PRDM8, NRG1, KLF7, HTR1D, AJUBA, SLC5A3, DIO2, FZD4, FLRT2, CYP24A1, TACSTD2, VDR, KAZN, GLIS2, VXN, TNFRSF21, NR2F2, SLC40A1, CHST15, PLS1, PTHLH, ACKR3, LUM, ARL14, BCL10, GDF6, RIPK2, FGFBP1, SH2B3, SPRED2, NR3C1, OSGIN1, NR4A2, SLC7A5, CCL2, ITPRID2, PTAFR, CLDN1, KRT80, PDCD1LG2, SUCNR1, BCL2A1, ETV1, APOBEC3B, HDAC9, TENT5A, NET1, ATP2B1, IGSF11, SLC20A1, DLC1, SERPINB2, TNFSF18, E2F7, RIN2, FRMD4A, SLC2A1, SH2D4A, CA13, SCN9A, CITED4, TMEM65, MMP1, CD207, SRSF7, DOCK4, PTGS2, PLAC8, TMEM217, RAB30, ARHGAP29, NR4A3, STX11, UBL3, TUFT1, FCER1A, ARAP2, LRATD2, RND1, PDE7B, NPPB, ARHGAP18, IL36G, BAMBI, ODC1, ID1, CCND1, NR0B1, FMN1, TLCD4, NCKAP5, RASSF10, PDLIM5, EHD1, ANTXR2, ALPK2, GPNMB, PSAT1, ZBTB38, ABL2, NCOA7, PHLDA2, IL20, DUSP4, CDH19, PLK3, HEY1, WSB1, MB21D2, CCN2, TAGLN3, SH3PXD2A, PDGFA, AFAP1, PMEPA1, C6orf141, SMAD6, PIK3R3, HMOX1, POU3F1, SMAD3, MID1, FOSL1, RNF24, LRIG1, SFRP1, NSD1, DUSP14, ERBB3, EBF1, FRMD4B, ZIC2, NR5A2, NOVA1, TRIM6, FLI1, EGR3, RGMB, HERC4, LRRC7, F3, HK2, TSC22D2, SAMD5, HSPA8, TM4SF20, ITGA2, KCTD12, PPP2R2B, CXCL1, MKX, ADRB2, EZR, TRPV3, LIPG, THBS1, SLC7A11, ZNF624, TRMT13, DRAM1, TM4SF18

Column: 12920_2018_467_MOESM9_ESM.xlsx-Bud_repressed_genes_in_cells-Gene
Caption: and 146 genes that were repressed ≤0.5 fold (P ≤ 0.05) by budesonide in A54**9**  Budesonide-repressed genes in A549, BEAS-2B or HBE cells. The 425 genes that were significantly repressed ≤0.5 fold (P ≤ 0.05) by budesonide at 6 h in A549 (A), BEAS-2B (B), or HBE (H) cells are listed. The last two columns (I and J), indicate the gene groups for each gene based on the induction thresholds, ≤0.5 fold (P ≤ 0.05) or ≤ 0.8, as shown in Fig. 5. Genes are sorted alphabetically according to their official gene symbol. (XLSX 49 kb)
Genes (415): DUSP6, FLI1, PTPRR, PELI2, IGSF11, LIPG, CCDC85C, TRPC4, GATA2, SOX7, SAMD5, PLS1, ANTXR2, HDAC9, TNFRSF10A, SLC25A37, SLC2A12, TMC7, DRAM1, NAV3, LBH, IL36G, HTR1D, DOCK4, MMP1, RND1, SPIN4, PHLDA1, ADAMTS3, OSGIN1, ETV1, CTSC, SEMA4B, TFAP2A, LRRC17, PIP4P2, RGS7, SYNJ2, GPR39, KRT80, ITPRID2, ZBED11, ARL4C, DOCK10, KIT, NPPB, KCNE4, HBEGF, HSPA8, PDCD1LG2, PTAFR, TM4SF20, AFAP1, STX11, KCTD8, PGM5, CCND1, UBASH3B, MALT1, SH3PXD2A, LYN, EGR1, KIAA1217, RAB30, BCL2A1, SLC7A11, HSPH1, GEM, VDR, SLC8A1, TRPV3, ZNF697, CLCN4, FGFBP1, AJUBA, KCNH7, TMEM170A, TM4SF1, EFNA1, DLC1, TRIM6, TNFRSF12A, TENM2, ARSJ, CDCP1, SH2D4A, LPAR4, NSD1, UBL3, GDF6, POLR3G, LPCAT2, SLC7A5, TLE4, ITGA2, CXCL1, TNFSF18, ALS2, GPNMB, AGTR1, DIPK2A, SIM2, FAM169A, FST, VSNL1, ODC1, RFESD, ASPH, RASGRP3, TRIB3, EPHA5, ADRB2, IER2, ZIC2, SRSF7, HERC4, TRMT13, CDH19, GCNT2, NR0B1, AREG, TLNRD1, NR2F2, NAV1, LRIG1, SEMA7A, ZBTB38, SPRY4, BCL10, F3, TACSTD2, ARHGAP29, BMP4, SOCS2, CSRNP1, HAS3, ITCH, MMP3, PLEKHG3, ADAM12, HK2, CXCL2, EXT1, CPEB2, SERPINB2, DLX2, E2F7, EPHA4, MEST, KRTAP2-3, TUFT1, SMURF2, CREB5, JAG1, SUCNR1, ST3GAL5, EBF1, CRHBP, PGF, FOSL1, SIPA1L2, ADAMTS5, DUSP4, CCN2, UAP1, LRRC7, SYTL2, GPATCH2, PRDM8, STAMBPL1, LRATD2, FZD4, NR5A2, TAGLN3, ZBTB18, RIPK2, C6orf141, ENC1, HTR2B, SOCS3, VGLL2, FMN1, CHST15, MAPRE2, SMOX, PSAT1, KBTBD8, FRMD4A, RGMB, IER3, PSME4, MPP7, SATB1, ESF1, MAP2K3, TM4SF18, DDIT4L, SHB, WSB1, DTL, JUN, FRMD5, IL6, ADORA2B, FBXO45, EVA1A, GASK1B, ARL14, PLAU, DIO2, DNMBP, RIN2, ALPK2, PTHLH, TNFSF9, SHISA2, RGS4, PIK3R3, TNFRSF21, NCKAP5, CHST11, NEIL3, GREM1, FRMD4B, SOX2, BAZ1A, IL1A, PDLIM5, ZCCHC24, IL1B, ETS1, G0S2, CCL2, ARAP2, GPRIN3, BMP2, HRH1, KCNJ15, FOXC1, IL20, EIF5A2, TMEM217, SCN9A, CCDC85B, ARL15, OSGIN2, GBP3, MAB21L3, C1QTNF2, IRF1, RBM24, PDGFA, CNTNAP2, ATP8B1, IER5L, FLRT3, LRRC8C, NFAT5, ONECUT2, PDE10A, ARRDC4, SAMD12, SEMA3E, IGFBP5, S1PR1, CITED4, NHS, CXCL8, ZMIZ1, GDF15, GPRC5A, CLDN1, TMEM40, SPRED1, SOX9, VAV3, IFIT2, TRIM2, SH2B3, TLCD4, FMN2, SFRP1, PLK2, EZR, SLC40A1, AMIGO2, MB21D2, NOG, KCTD12, AHR, ADAMTSL1, TRIML2, RASSF10, HIVEP1, ADGRL2, ST8SIA4, PDE7B, LAYN, TFPI2, L3HYPDH, RAP2B, SAMD4A, LONRF2, MICAL2, TENT5A, GPATCH2L, NCEH1, POU3F1, ADAMTS1, SETBP1, PHLDA2, DSC2, ENTPD7, HMOX1, DUSP14, INHBA, PTGS2, PTPRE, TNFAIP3, GRHL1, PRAG1, PLAUR, SMAD6, BAAT, GALNT3, FLRT2, EGR2, NOVA1, IL11, LUM, ARHGAP18, SMTN, MOSPD1, UBA6, FILIP1, TSPAN12, THBS1, MAP7, FGD6, CDH6, CA13, SLC2A1, NRP1, KLF7, ACKR3, CXCL5, FGF5, ATP2B1, SMAD3, SEMA3D, HS3ST1, ID1, GLS, MYBL1, TNFRSF11B, IL24, ZNF624, ZNF462, NR4A2, RTL3, ADAMTS6, NR4A3, SLC20A1, RND3, PDE4B, SEMA3A, KAZN, BAMBI, MKX, NR3C1, NET1, PLAC8, TMEM65, VEGFA, NRG1, EHD1, SPAG1, SPRED2, TMEM200A, EPHA2, PLK3, SLC4A7, PPP2R2B, SERTAD4, HEY1, MAP3K20, IFNE, SPEN, HSPA4L, CYB5B, MBP, EGR3, FGF1, IRAK2, NGF, PLCXD2, RNF24, NEDD4L, ERBB3, DCDC2, CYP24A1, MID1, PMEPA1, GLIS2, ABL2, EMP1, TMEM154, CDK6, TSC22D2, VXN, VEGFC, DENND5B, RGS3, NCOA7, SLC5A3

Column: 12920_2018_467_MOESM1_ESM.docx-0-Gene
Caption: a qScript cDNA synthesis kit (Quantabio) from 0.5 μg of RNA, before being diluted **1**  Oligonucleotides used for qPCR. Forward and reverse primer sequences (5′- 3′) are shown. For genes with more than one splice variant, primers were designed to detect all variants. All primers were designed using Primer BLAST (NCBI) and were synthesized by the DNA synthesis lab at the University of Calgary. (DOCX 19 kb)
Genes (53): CEBPD, TREM2, MYOT, MAP3K8, CEBPB, CDKN1C, NFKBIA, TFCP2L1, HIPK2, TGFBR2, EIF2AK3, PDE6A, KLF9, DUSP1, RGS2, TNFAIP3, PDK4, PDE4DIP, PHACTR3, PER1, ALOX5AP, JAG1, SCNN1G, PTGER4, PTGS2, KLF15, LIFR, OTULINL, NNMT, CNR1, FOXO3, TLR2, MAOA, IRAK3, KLF4, TSC22D3, NCOA3, DOCK4, CD200, SLC45A1, SERPINE1, GADD45A, IFIT1, ITGA10, ZBTB16, BIRC3, CRISPLD2, KLF6, FKBP5, CD86, GAPDH, PTGER2, FOXO1

Column: 12920_2018_467_MOESM4_ESM.xlsx-A549_Dex_vs_Bud-Gene
Caption: budesonide on gene expression in the human airways occurring 6 h post-inhalation were reported [2**4**]  Genes significantly modulated by budesonide or dexamethasone in A549 cells. The 330 genes showing significant induction (fold ≥2, P ≤ 0.05), or repression (fold ≤0.5, P ≤ 0.05), by budesonide (300 nM) or dexamethasone (1 μM), compared to control at 6 h, are listed along with the fold change and P value for each glucocorticoid. Genes are sorted alphabetically according to their official gene symbol. (XLSX 30 kb)
Genes (324): SOX9, IRAK3, IL6R, NRP1, CPEB2, BAMBI, ST8SIA4, TFPI2, STOM, HES1, RASGRP3, LUM, CPB2, ST3GAL1, NAV1, ADGRG6, CALD1, OSGIN2, STARD13, RAB20, GPRIN3, HOXC13, ANPEP, KCNJ16, ASPH, OLAH, EDN3, HMOX1, SLC19A2, NHS, ADRA2A, ADAM12, LAMA3, SYTL2, MMP1, DOCK4, SEMA3A, TFCP2L1, HEG1, PER1, CYB5B, ARL14, PER2, CEBPD, TXNRD1, ZFP36, CITED2, ITGA10, LRATD2, RBM24, TMT1A, GADD45A, SRGN, ACKR3, GREM1, VSTM2L, NRG1, TIPARP, ENOX1, MAOA, TP63, HNF1B, EPB41L4B, CORO2A, NEXN, G0S2, PLEKHA7, TIPE3, CRYAB, TM4SF18, SLC25A18, SERPINE1, ABLIM2, RBM20, IFNGR1, FILIP1, CACNA2D3, KLF6, AHNAK, NEIL3, EMP1, DDIT4, PTGER4, TNS4, EFHD1, RGCC, IGFBP1, KLF9, SYBU, CKB, SCNN1A, HAL, TTC39C, CHST11, GPR153, AGFG2, PAG1, RASSF10, PTGS2, EIF2AK3, GMPR, PCED1B, ALOX5AP, GEM, PDK4, RIPK2, GDF15, XKRX, PTHLH, ANGPTL4, SLC45A4, PRR15, ATP2B1, RRAD, MAPRE2, CPM, HOMER2, IRS2, DUSP1, ACSL5, NAV3, DOCK10, GLS, PRR15L, ETNK2, EREG, TRIM29, PDE7B, SHROOM3, SMOX, CDKN1C, FOXO1, CYP24A1, SUCNR1, BMP2, BAAT, HPCAL1, SOCS2, RND1, SHC4, IER3, FKBP5, PDE4B, RASSF4, ONECUT2, ACSL1, AREG, DSC2, CA9, GDF6, MID1, NR0B1, FOXO3, KITLG, ADGRF4, NCOA7, OTULINL, PLS1, PDE10A, TBX3, LHX1, RHOB, MT2A, SLC22A5, CIDEC, FAM222B, PACSIN2, RASSF9, TNS2, ARHGAP29, BIRC3, MAP2, CXADR, SOX2, PPP1R3C, PPP1R14C, DENND5B, EPB41L4A, DIO2, FBXL16, C1orf116, C6orf141, HSD11B1, SLC40A1, SEC14L2, KCNH1, NFKBIA, WNT7B, HIPK2, EBF1, SMAD3, GALNT18, MBNL1, MOB3B, TRIML2, MAP7, IFIT1, AKAP13, CXCL1, ID1, AMOTL2, NUDT10, ABTB3, NAV2, TBC1D8, SH3PXD2A, CNTNAP2, FLRT2, SLC51B, SPX, BKGD, TNFAIP3, IL11, NOVA1, CNR1, FLVCR2, PLK2, AHR, ITGB4, SH2B3, ARRB1, SPRY1, BCL6, FAIM, SORBS2, CCDC198, ABHD2, GTF2IRD1, MCL1, NNMT, SGK1, FST, DCDC2, ZNF624, PDLIM5, FLRT3, OSGIN1, NR4A2, CDC42EP3, LIFR, KCNJ11, EMP2, VEGFC, THBS1, ARL4C, RIMKLB, PHLDA1, ZIC2, CXCL5, FOS, ADGRL2, KRT6A, FAM43A, ITPRID2, SPRED1, JCAD, RGS2, RBMS3, ANKRD1, AKAP12, TMEM43, PYGB, FGD4, DDIT4L, CCN2, PELI2, KIAA1217, IGSF11, KCNE4, SDK2, SLC7A11, EDN2, SAMD5, VAV3, TNFRSF21, SIM2, ZNF469, SLC4A7, MEAF6, SLC45A1, PLXNA2, PGM5, PKP2, ADGRG2, PLAUR, TM4SF20, RHOBTB2, SNAI2, STAC2, CILP, JPH2, MT1X, PRKCD, ABCG1, CCL2, BCL2A1, ELL2, NDRG1, HTR2B, RHCG, CEBPB, NR4A3, THBD, GRAMD4, BICDL1, CIART, S100P, DNAJC15, CDH19, SGMS1, LONRF2, DTL, CEP70, ERRFI1, GADD45B, REEP1, SLC16A12, TSC22D3, SFRP1, CAVIN2, NEBL, CHST7, NR5A2, CMKLR2

Column: 12920_2018_467_MOESM3_ESM.xlsx-B2B_Bud_Time_Course-Gene
Caption: of the gene expression changes produced by glucocorticoids, BEAS-2B cells were treated with budesonide (**3**)  Budesonide-modulated genes at different times in BEAS-2B cells. The 820 genes showing significant induction (fold ≥2, P ≤ 0.05), or repression (fold ≤0.5, P ≤ 0.05), by budesonide (300 nM), compared to control, in BEAS-2B cells at 1, 2, 6 or 18 h are listed along with the fold change and P values at each time. The time at which each gene shows the greatest absolute log2 fold change is indicated. Genes are sorted alphabetically according to their official gene symbol. (XLSX 92 kb)
Genes (784): SLC25A37, NFKBIA, CPED1, ALDH1A3, SYNC, FOSL2, SP8, MYC, NEIL3, LYN, IER2, PDGFD, SLC38A2, SCN9A, DNAJB4, OSMR, PLAT, PSG1, TMEM100, CTSC, TBC1D8, KRTAP2-3, GATA3, ALPK2, TSPAN8, ZNF385D, CABCOCO1, PDE1C, OSR2, IRS2, ALCAM, CA13, PLAUR, FJX1, F2RL1, SEMA3C, IGFBP1, SPEN, NRCAM, GRHL1, STAMBPL1, ZCCHC24, MYO1E, HTR1D, CDH6, SH3TC1, JAK2, SLC8A1, MBP, CDKN1C, TNFAIP3, NEDD4, FRMD4B, KRT8, KIAA1217, PLIN2, DHRS3, SMPDL3A, SHISA2, CHST2, SYTL2, NGF, PDK4, AK5, NCOA3, RASGRF1, PHLDA1, ADAMTS3, CCND1, KHDRBS3, CHST15, MYPN, CNKSR2, ERRFI1, KALRN, CREB5, MYOF, HTRA1, VDR, HDAC9, S1PR1, INPP4B, EFNA1, ZFP36L2, AGTR1, IER3, VCAN, ANTXR1, HNMT, FKBP5, KLF4, SLC7A2, IRAK2, VSIR, KRT17, HSPH1, MALT1, MOSPD1, CDK6, TGM2, ADAMTS1, GLIPR1, ROR1, EFEMP1, CPA3, ZFP36, PAQR5, HRCT1, PRDM8, PRR5L, FGF5, TNNT2, MN1, SATB1, ACSL1, TLE4, ZNF385B, NID2, EXPH5, STXBP6, OXTR, SAT1, PSG9, TRIB2, NFIL3, SHANK2, ENPP1, ASPH, ADAMTS5, PAG1, THBS1, KLF6, NANOS1, TAP2, NF2, UPP1, CRISPLD2, GLUD1, DUSP1, PTPRR, MAP2, OSR1, CCL2, MSANTD3, TMEM47, DUSP4, PLPP3, PTPRB, OBSL1, SERTAD2, CRHBP, GASK1B, TMTC1, KRT80, NQO1, APBB2, AP1M2, HSPA4L, LPCAT2, ZBTB20, L3HYPDH, SMTN, SMCO3, EMP3, FMN1, DOCK11, UBE2QL1, MT1X, DIPK2A, FBXO32, CD200, ADAMTS6, LPAR4, SLC26A2, ZNF189, TNC, PCDH18, PCDH9, LY96, PSME4, GALNT3, CCN2, ADAM12, MAPRE2, RIN2, VEGFC, FRMD5, EYA4, DMRTA1, DIO2, PTPRO, CASP1, IP6K3, ADGRG2, MYBL1, JAG1, GEM, LMO3, ENDOD1, ETS1, CRACDL, SRPX2, PLSCR4, TGFBR3, KLF15, PPP2R2B, NEBL, FNBP1L, PELI1, DEPP1, ZMYND8, IL12A, SLC16A12, BHLHE40, SLC22A5, PLSCR1, SERPINB2, UAP1, FGD6, EPB41L4B, MMP7, POLQ, AFAP1, NT5DC3, CLCN4, THBS2, SLC2A1, KBTBD8, DUSP3, FGFBP1, IKZF2, CDKN2B, PPARG, SMURF2, MAOA, MTHFD1L, DKK1, PDE4B, LEPR, EPS8, FBLN1, ALPP, VXN, ACTC1, KCNB1, ARHGAP22, PDK1, CD24, SGCD, SERPINE1, SHROOM2, NRP1, SLC7A5, CEBPD, THBD, RAB30, PTPRE, FCMR, NDRG1, TBC1D12, BAMBI, IGFBP5, ALDH3B1, LTBP1, DAAM2, PLCXD2, SCNN1A, ZBTB18, ARRDC4, HAS3, BBS10, RFLNB, PTGER2, RHOU, GBP3, TCF21, PDZD2, SERTAD1, P4HA1, EPHA2, STAC, FOSL1, GALNT14, COL5A2, CDC42EP3, ABLIM3, SERPINB7, EIF5A2, PTK2B, COL13A1, SERPINE2, GPRC5A, AMMECR1, SDC2, RHOBTB3, FBN2, PROSER2, NCKAP5, CFH, GPR63, NECTIN4, AJUBA, AOX1, LOXL1, LRRC15, RGS3, ADGRG6, NIPAL1, TSC22D3, EMP2, IGDCC4, TSC22D2, HECW2, ST6GALNAC5, CRISPLD1, APCDD1, IER5L, CCDC85C, SPAG1, RCAN2, THY1, FOXL1, ENTPD7, SEPTIN4, TMEM178A, SLC2A12, ARHGAP29, SEMA3E, G0S2, CPA4, ITGA1, CCDC9B, ARMC8, EVA1A, HBEGF, ABCA1, DLC1, RAB3B, ABLIM2, ADH1B, ANTXR2, NMT2, MMP28, FOXO3, IL7R, DDIT4, PIM1, PSG2, MYLK, RANBP17, TM4SF1, NAV1, LY6K, DYSF, EMP1, FOXO1, WNT5A, NR3C1, POLR3G, AARD, EGFLAM, RASGRP3, MB21D2, NHS, PLCB4, FLI1, RASA3, AMIGO2, KISS1, IRF2BP2, ZNF462, DNMBP, RIPOR2, TNNC1, BHLHE41, CAPSL, TRIM6, DUSP14, ITSN1, PLD5, GCHFR, HACD2, ONECUT2, VEGFA, DYRK2, TMEM200A, CYP4B1, JUN, KCNMA1, NR2F2, MKX, HS3ST1, TACSTD2, ATP2B4, IL1R1, ADGRG1, LIMA1, SMAD6, TRIO, GCNT1, C1QTNF2, LOXL2, PLXNC1, SPRY1, PDE1A, RERG, TAGLN2, TMEM171, VGLL2, PCDH20, TENT5B, RNF24, SYNE2, GALNT15, GLIS2, HS3ST3B1, CACNB2, DDX60L, NRG1, SEMA3A, PER1, ADAM19, NEK6, HK2, EPB41L5, ADAMTSL1, LRRC17, PTGER4, PTGS2, S1PR3, ANKRD2, ANGPT1, FILIP1L, C5, SOX4, ARAP2, WNT5B, RGS7, DUSP23, RNF150, UBASH3B, FOXC2, GLS, THRA, PRELID2, HIVEP3, NEGR1, MAP3K8, SLC5A3, SH2D5, FST, TSPAN12, TIPE3, OSBPL3, COL3A1, ADGRL3, FRY, MCAM, CCNJL, SLC6A6, SH3RF3, ABL2, VGLL3, HOXB9, NSD1, TNFRSF11B, MPP4, GCNT2, HLX, DST, PTX3, KLF9, PCDH10, RIMS1, VAV3, NETO1, TENM2, NFIA, IMPA2, SOCS3, PPTC7, EPHA5, KIT, AOPEP, LRRC7, MGP, L1CAM, CAVIN2, EFHD1, GPM6A, KCNK2, STK4, SIPA1L2, TMT1A, CSRNP1, CDA, PLA2G4A, DOCK4, ADORA2B, DUSP5, ANKRD1, ACKR3, RPS6KA2, LPIN1, EXT1, ABCA8, PLAU, NFKBIZ, C12orf60, RTL3, SCN5A, CD44, ANXA3, TRA2A, MYCL, FGF1, CAP2, PID1, RGS4, DUSP10, MEST, SEMA3D, SAMD12, SIX2, NKD1, TNFSF9, MPP7, TMEM40, GMPR, MAP2K3, TMEM158, KLHL4, SP110, ENC1, MMP1, PDCD1LG2, GHR, OLFML2B, NPAS2, RGMB, SHISA9, DOCK8, TGFBR2, EDN1, LAYN, BMP4, ARL4C, EVA1C, PHLDA2, IL11, ADRB2, ZBTB16, EDNRB, NCEH1, IQGAP2, DENND2A, FAS, CITED4, FLRT2, KCNH7, PRAG1, KAZN, IFIT2, AMY2B, FZD4, EPSTI1, MGLL, BMPER, MT1G, GADD45B, RNASE4, GPR39, FGD4, PKM, SOCS2, GDF6, CREB3L1, PCDH7, DMD, COL4A4, CCDC85B, ATP6V1G3, AKNAD1, CD1D, RGS2, TEX2, F3, HRH1, HOXA1, ZBED11, UBL3, NPPB, RND3, CD109, PMEPA1, ZFAND5, CORO2B, GATA2, DOCK2, NTF3, ATP6V0A4, LPAR1, SLIT3, IP6K2, SLC4A7, LURAP1L, DMBT1, CCDC126, BCL6, GATA6, ARHGAP26, B3GNT5, TIPARP, RAB32, ETV1, PIK3R3, ABCB5, MOB3B, ATP8B1, NFAT5, CD59, FBXL16, SMAD3, AREG, BEST2, PMAIP1, SERTAD4, LETMD1, CLDN11, SVEP1, CEBPB, RGCC, ZNF469, XAGE2, GREM1, GADD45A, GLUL, SGK1, ACSL5, CSRP1, GFRA1, TNS2, CPM, SLC19A2, TFAP2A, FLRT3, CMKLR2, FRZB, ITGA3, CARD16, DDR2, TPM1, PDE6A, P3H2, KCNJ2, HOGA1, LRRN4CL, MCTP1, PSAT1, DACT1, FLVCR2, HYCC1, ITGA10, HPSE, ELF1, CLDN1, NREP, ITGB4, NKAIN2, KLHL24, GPNMB, BNC2, CORO1C, SETBP1, RHOB, DOP1B, ADAMTS16, MT3, MT1E, SEC14L2, INHBB, MID2, MAL2, GRIK2, BMP1, NAP1L1, COL8A1, EDNRA, PLK2, TENT5A, GAS1, BIRC3, SELENOP, MAP3K20, ODAD2, ARID5B, PLXNA2, PIK3R1, CDK5R1, VCL, SORT1, RBM24, TRPC4, APOB, MT1M, ME1, SH2D4A, NLGN4X, WNT4, PRDM1, TUFT1, KCTD8, KIRREL3, COL4A3, NOG, KRT33B, SAMD4A, JPH2, MAP3K7CL, BCAR3, RUNX2, CXCL1, TPST2, EPHA4, TFCP2L1, TRNP1, TLCD4, IL6, MAN1A1, PLAC8, DNAH2, TNFRSF12A, LRIG1, EGR1, EPHB2, DRAM1, HMGA2, SHROOM3, HMGB1, KRT7, CACNA2D3, CADPS2, ARL15, NFE2L3, NPR3, MFGE8, ALOX5AP, KLF7, MT2A, SLC46A3, STX11, ZMIZ1, TES, FOXN3, SPARC, DNM3, TNFSF18, TMEM65, TRIM2, ARRDC2, TIAM1, KITLG, PDE8B, HSP90AA1, F2RL2, SLC38A4, SAA1, NEXN, NEDD4L, HERC4, ERBB3, CFLAR, SLC16A14, BCAT1, SOX9, RFESD, KCNT2, CAMK1D, FMN2, TMEM154, CNR1, FSTL1, FRMD4A, PALM2AKAP2

Column: 12920_2018_467_MOESM13_ESM.xlsx-Bud_induced_in_cells_tissue-Gene
Caption: and repressed 23 (≤0.5 fold, P ≤ 0.05) genes relative to placebo (Additional files **13**)  Budesonide-induced genes in airway epithelial cell variants and tissue. The 451 genes that were significantly induced ≥2 fold (P ≤ 0.05) by budesonide in A549 (A), BEAS-2B (B), HBE (H), or airway tissue biopsies (T) are listed. The last two columns (K and L), indicate the gene groups for each gene based on the induction thresholds, ≥2 fold (P ≤ 0.05) or ≥ 1.25. Genes are sorted alphabetically according to their official gene symbol. (XLSX 55 kb)
Genes (438): JPH2, ABHD2, DUSP23, MTHFD2, PER1, CCDC126, ACTC1, VCL, FNDC3B, RHOBTB3, EFHD1, CDKN1C, TRIM29, TNFSF11, JCAD, WNT5A, ALCAM, TBC1D8, EVA1C, FAM43A, ABTB3, GRAMD4, FAIM, ERBB4, IKZF2, TEX2, TMEM178A, DCN, RNF150, MCL1, AKAP13, HS3ST1, ETNK2, AOX1, BIRC3, HIPK2, NEDD4, INSYN2A, FAM222B, CHST9, MT2A, SSBP2, TPO, FNBP1L, ADGRG2, G0S2, EPS8, ALOX15B, MTHFD2L, CHST7, SEMA3C, PDZD2, ZNF385B, PDK4, CUX2, BICDL1, JADE1, RIMKLB, FOXL1, PLEKHA7, LCN6, DMBT1, DNAJC15, MMP7, NANOS1, PNLIPRP3, KLF15, JAK2, SLA, MT1M, SLC45A1, GLUL, THRA, TMEM43, LCN10, ALOX5AP, CPB2, SNAI2, TBX3, EPB41L4B, FAM107A, PTGS2, AMOTL2, PCDH18, B3GNT5, CPM, SLC16A14, SLC6A1, NECTIN4, RASSF4, ELF1, THBS1, IMPA2, ZNF608, GADD45B, CEBPB, S100P, MT1E, MT1X, EMP1, SLC38A4, ABCA8, LIFR, EYA4, HSD11B1, ARHGAP24, EMP2, ABCA1, FGD4, FAXC, SOX4, RHCG, ABHD5, S1PR3, HLX, CEP70, HMGB1, C11orf96, TNNT2, PLAT, C12orf60, STOM, PLSCR1, SLC46A3, FKBP5, MT3, BCL6, SERPINE1, ITSN1, DMRTA1, DKK1, INHBB, HPCAL1, PKP2, DNER, HOXC13, RIPOR2, RHOBTB2, SLC51B, DOCK4, LPAR1, EDN2, NCOA3, PLCB4, TSPAN8, AREG, CITED2, GLCCI1, BBS10, NFKBIA, CELF2, PKIB, CEBPD, SAA1, TNFAIP3, SGK1, ABLIM2, AKAP12, NNMT, MAOA, PLPP3, ARMC8, SPX, HS3ST3B1, EPSTI1, PRR15, CACNB2, HIVEP3, JAG1, AGFG2, OTULINL, SVEP1, FCMR, PCDH10, ARRDC2, ACSL1, RERG, TIPE3, ADRA2A, INMT, ZXDB, POSTN, PACSIN2, DMD, SCNN1A, ENOX1, RGCC, THBD, SYBU, GPR34, CFLAR, TENT5B, CALD1, SLC19A2, MS4A4A, TGFBR3, SLC45A4, DNAJB4, TNS2, FOXC2, DAAM2, EPB41L4A, IGFBP1, TMT1A, EXPH5, PAG1, MT1G, P2RX5, C1orf116, LMO3, KLF9, ANKRD2, CA9, APOB, TMEM47, CRYAB, ANKRD1, CCN2, CD86, RAB20, NUDT10, PRDM1, DEPP1, FOSL2, KCNK2, IRS2, CTTNBP2, IGF1, LPIN1, SH3TC1, VSTM2L, ZFAND5, GADD45G, NPR3, NDRG1, EDN3, HELZ, CXCL13, NFIA, ENDOD1, IP6K2, ST3GAL1, TIPARP, PAPPA, GHR, GPR15LG, CDC42EP3, TBC1D12, KRT6A, IRAK3, CMKLR2, PHACTR3, SEMA6A, TGM2, CKB, SULT1E1, BKGD, TRNP1, TMTC1, CACNA2D3, MYOT, SLC16A12, MAP2, SDK2, GCLC, NPAS2, CLDN8, ZBTB16, RRAD, ADGRF4, SH3RF3, CIDEC, SP110, COL8A1, MAP3K8, FOXN3, CRACDL, WIPI1, IL6R, TMEM63C, HOMER2, TRIM35, REEP1, GAS1, DDIT4, IP6K3, KCNJ11, PTGER2, TFCP2L1, CITED4, RGS1, CLEC4E, MYCL, STAC2, CD200, SHISA9, PPP1R14C, SORBS2, MN1, CYP4B1, DUSP1, OVOL2, PDE6A, KALRN, KRT7, FAM13A, KLF13, ARL4A, ATAD2, AKNAD1, ZMYND8, ABCG1, CHST2, PLCL1, TGFBR2, NID1, TREM2, ZNF469, GATA3, ALPP, VGLL3, CRISPLD2, PIK3R1, GPR153, PER2, ZFP36, TTC39C, TLR2, SLA2, PROSER2, WNT4, SHROOM3, GPSM2, OGFRL1, RHOB, APBB2, SCNN1G, RASSF9, PRR5L, GALNT15, UBE2QL1, SPRY1, ALKAL2, KCNB1, ROR1, HOGA1, APCDD1, KLF6, MOB3B, CXCR4, GALNT18, KITLG, SEC14L2, OLAH, FOXO3, ACSL5, PDPN, PRR15L, TSC22D3, AHNAK, ABCB5, ALDH1A3, EPB41L5, STARD13, LOX, EIF2AK3, FOS, PLXNA2, CD163, ARHGEF26, CD109, PLD5, NEXN, ITGA10, IFNGR1, AFF3, PYGB, FLVCR2, IL1R1, HIF3A, SLC22A5, CIART, PTGER4, ABLIM3, PRKCD, ELL2, BNC2, FRZB, ARID5B, LGR4, GMPR, TNS4, FOXQ1, ITGB4, ARRB1, HAL, CD59, CIT, PLA2G4A, CORO2A, FBXO32, SLC26A2, SLC25A18, FOXO1, PPARG, FLRT3, KCNJ2, KLHL4, XKRX, ID1, ADORA3, NAV2, NKD1, HMGB3, CNR1, ANGPTL4, GCNT1, ARHGAP26, RPS6KA2, ERRFI1, MYO1E, RBMS3, SRGN, ANPEP, NEBL, NREP, KLF4, CAVIN2, SLC7A2, IFIT1, GADD45A, RGS2, RHOU, MRC1, CD1D, NLGN4X, FBXL16, PLIN2

Column: 12920_2018_467_MOESM5_ESM.xlsx-Bud_induced_genes_in_cells-Gene
Caption: A**5**  Budesonide-induced genes in A549, BEAS-2B or HBE cells. The 410 genes that were significantly induced ≥2 fold (P ≤ 0.05) by budesonide at 6 h in A549 (A), BEAS-2B (B), or HBE (H) cells are listed. Last two columns (I and J), indicate the gene groups for each gene based on the induction thresholds, ≥2 fold (P ≤ 0.05) or ≥ 1.25, as shown in Fig. 3. The 52 genes that were selected for qPCR validation are colored red. Genes are sorted alphabetically according to their official gene symbol. (XLSX 45 kb)
Genes (400): TBX3, KLF4, ALDH1A3, TMTC1, POSTN, CD86, REEP1, IFNGR1, CALD1, LOX, SYBU, HPCAL1, PHACTR3, PKP2, LGR4, ARHGAP24, PLPP3, PIK3R1, KCNK2, EMP2, TGFBR2, CEP70, PLXNA2, ABTB3, CAVIN2, FOXC2, SERPINE1, TRIM29, SHISA9, IRS2, ABCA8, PACSIN2, TNS2, OGFRL1, LPAR1, SHROOM3, EPB41L4B, DNAJB4, KRT6A, CD1D, GLCCI1, MOB3B, TNNT2, ZFP36, PRR15, OTULINL, SLC45A4, PER2, PRDM1, GALNT15, MAP2, AKNAD1, TMEM43, SEC14L2, RGS2, TIPE3, DKK1, FAM13A, TMT1A, ZMYND8, TTC39C, ZXDB, GALNT18, ARHGEF26, GADD45B, ZFAND5, HLX, ZNF469, RASSF4, FCMR, DOCK4, ADGRG2, CTTNBP2, APCDD1, FBXO32, ANGPTL4, IKZF2, KCNB1, CHST7, FKBP5, GHR, ANKRD1, RASSF9, TLR2, TNS4, SEMA6A, AMOTL2, VGLL3, SLC45A1, PPP1R14C, KLHL4, BBS10, NEXN, COL8A1, ADGRF4, IL6R, CPM, SLC19A2, FBXL16, TBC1D12, GATA3, PLA2G4A, AREG, BNC2, SULT1E1, NNMT, FRZB, MAP3K8, HAL, C12orf60, ZNF608, SH3RF3, DCN, CIDEC, RHOU, ELF1, EFHD1, RNF150, ZNF385B, TIPARP, XKRX, TMEM63C, IFIT1, BIRC3, PLIN2, NCOA3, ARRDC2, FOXL1, MT3, RBMS3, ENOX1, TSPAN8, TNFSF11, TNFAIP3, SLC16A12, LMO3, EPB41L5, FOXN3, CRISPLD2, HS3ST3B1, KITLG, ID1, CIART, NANOS1, HIPK2, ITGB4, DMD, PLSCR1, NAV2, ALPP, TRNP1, RIPOR2, GPR15LG, DMRTA1, DEPP1, CACNB2, PLD5, CACNA2D3, HOXC13, RERG, JAG1, CD109, SORBS2, APOB, PYGB, MMP7, CEBPB, KLF9, PDK4, ARMC8, ETNK2, DDIT4, PTGS2, SNAI2, APBB2, NUDT10, PDPN, AOX1, ABLIM2, ITSN1, ACSL5, NFKBIA, FLVCR2, NFIA, HIVEP3, HELZ, CHN2, ABHD5, ELL2, PLCB4, ANPEP, IP6K2, DNAJC15, TGM2, ABLIM3, HS3ST1, MT1E, ZBTB16, BKGD, NPR3, SRGN, KCNJ2, TMEM47, CEBPD, GLUL, CPB2, DMBT1, HOGA1, MTHFD2L, EYA4, CHST9, PRR15L, THRA, EIF2AK3, RGCC, IGFBP1, HSD11B1, TREM2, TENT5B, CMKLR2, EPS8, GCLC, NDRG1, CD200, CORO2A, SPX, MT1M, ROR1, TBC1D8, FGD4, VSTM2L, THBD, GPR153, ACSL1, B3GNT5, RRAD, STARD13, RHCG, ST3GAL1, SP110, PRKCD, BCL6, SLC7A2, NEBL, CITED2, TMEM178A, TGFBR3, VCL, RHOBTB2, MT1G, C1orf116, SAA1, CKB, SH3TC1, PNLIPRP3, SPRY1, IP6K3, KALRN, ENDOD1, MAOA, FOXO1, IL1R1, ABCA1, PCDH18, GAS1, CYP4B1, NKD1, EXPH5, CCDC126, JCAD, FAM222B, NECTIN4, RPS6KA2, C11orf96, HMGB1, MYOT, DUSP1, ERRFI1, HMGB3, GRAMD4, S1PR3, PRR5L, MT2A, ABCB5, THBS1, FNBP1L, ARHGAP26, RAB20, ITGA10, G0S2, CNR1, CFLAR, CDKN1C, JPH2, SLC38A4, STAC2, HOMER2, INHBB, KLF15, EDN2, TSC22D3, EPSTI1, NPAS2, SLC26A2, MYO1E, PPARG, SOX4, FAXC, PLAT, PCDH10, IMPA2, AKAP12, TFCP2L1, NREP, FOXQ1, EMP1, EPB41L4A, RIMKLB, S100P, LIFR, IRAK3, AGFG2, PTGER2, KRT7, ADRA2A, ANKRD2, FAM43A, SSBP2, FOS, CRYAB, KCNJ11, CHST2, SDK2, MCL1, JAK2, SLC16A14, GMPR, MT1X, ACTC1, AKAP13, WNT5A, MYCL, GCNT1, PDE4DIP, UBE2QL1, GPSM2, FOSL2, OVOL2, KLF6, SVEP1, SLC51B, SCNN1G, CITED4, FLRT3, CUX2, SCNN1A, ARL4A, PTGER4, PDZD2, PAG1, EDN3, ALCAM, DNER, CD59, FAIM, CA9, PROSER2, CRACDL, AHNAK, NEDD4, LPIN1, ABHD2, BICDL1, ARID5B, SLC25A18, CDC42EP3, NLGN4X, ARRB1, SLC22A5, CCN2, SEMA3C, MN1, STOM, ALOX5AP, ABCG1, DAAM2, SLC46A3, SGK1, RHOB, TRIM35, TEX2, PER1, EVA1C, PLEKHA7, GADD45A, PDE6A, WNT4, DUSP23, FOXO3, OLAH
